Paper: PMC12045403
Source: Rummagene, which extracts columns of genes from supplementary tables. Genes are given as human symbols even where the study used another organism, and not in the table's order.

Column: media-2.xlsx-UNI-gene; media-2.xlsx-ViT-gene; media-2.xlsx-ResNet50-gene; media-2.xlsx-Vmamba-gene; media-4.xlsx-Synthetic_1_vs_rest-gene; and 1 more
Genes (998): A1CF, A2M, AACS, ABCC3, ABHD11, ABHD17C, ACAT2, ACP1, ACSL5, ACSS2, ACTA2, ACTB, ACTG1, ACTG2, ACTL6A, ACTN1, ACY1, ADAM33, ADAMTS1, ADAP1, ADD3, ADGRG1, AEBP1, AGMAT, AGR2, AGR3, AHCY, AHNAK, AIFM3, AKAP1, AKAP12, ALYREF, AMACR, AMN, ANGPTL2, ANKEF1, ANKRD22, ANKS4B, ANLN, ANO9, ANTXR1, ANXA2, ANXA3, ANXA4, AOC1, AP1M2, AP1S1, AP1S3, APOE, AQP1, ARFGEF3, ARHGAP11A, ARHGAP32, ARHGAP8, ARHGEF16, ARHGEF38, ARHGEF5, ARL6IP1, ARSL, ASCL2, ASF1B, ASL, ASPM, ASS1, ATAD2, ATAD5, ATIC, ATP10B, ATP1A1, ATP1B1, ATP2B4, ATP2C2, ATP5F1B, ATP5MF, ATP8B1, AURKA, AURKB, AZGP1, B3GNT3, BAIAP2L1, BAIAP2L2, BDH1, BGN, BICDL2, BIK, BIRC5, BOC, BOP1, BORA, BRCA2, BRI3BP, BRIP1, BSPRY, BUB1, BUB1B, BZW2, C11orf96, C12orf75, C19orf33, C1QBP, C1R, C1S, C1orf116, C3, C3orf52, C6orf132, C7, C9orf152, CALD1, CALML4, CAMK2N1, CAMSAP3, CANT1, CAPN5, CAPN8, CARD10, CARMIL1, CASP6, CAV1, CAVIN1, CBLC, CCDC34, CCDC80, CCL15, CCN1, CCN2, CCNA2, CCNB1, CCNB2, CCNF, CCT2, CCT3, CCT4, CCT6A, CD163, CD24, CD2AP, CD320, CD46, CD74, CD9, CDC20, CDC25A, CDC42BPG, CDC45, CDC50B, CDC6, CDCA3, CDCA5, CDCA7, CDCA8, CDCP1, CDH1, CDH11, CDH17, CDHR1, CDHR5, CDK1, CDKN3, CDS1, CDT1, CDX1, CDX2, CEACAM5, CEACAM6, CEBPD, CEBPG, CENPF, CENPM, CENPN, CENPU, CENPV, CEP55, CEP72, CERS6, CES3, CFTR, CGN, CHAF1A, CHCHD2, CHDH, CHEK1, CHMP4C, CHRDL2, CIT, CKAP2, CKAP2L, CKB, CKS2, CLDN1, CLDN12, CLDN2, CLDN3, CLDN4, CLDN7, CLIC4, CLRN3, CLU, CLUH, CMTM4, CNKSR1, CNN1, COA3, COL11A1, COL14A1, COL16A1, COL18A1, COL1A1, COL1A2, COL3A1, COL4A1, COL4A2, COL5A1, COL5A2, COL6A1, COL6A2, COL6A3, COX6A1, CPNE7, CRACR2B, CRB3, CRISPLD2, CRLS1, CRYAB, CSE1L, CSRP1, CTBP2, CTHRC1, CTSK, CXADR, CXCL12, CYB5B, CYC1, CYP2J2, CYP2S1, CYP3A5, CYP51A1, CYSTM1, DACH1, DBI, DCN, DCTPP1, DDAH1, DDR1, DDX21, DEGS2, DEPDC1B, DES, DHCR24, DHCR7, DHRS11, DIAPH3, DKC1, DLGAP5, DNA2, DNAJC22, DPEP1, DPYSL3, DSC2, DSCC1, DSG2, DSP, DSTN, DTL, DTYMK, DUSP1, DYNC2I2, E2F1, EBP, ECHS1, ECT2, EEF1AKMT4, EEF1B2, EEF1G, EFEMP1, EFNA1, EFNA3, EHBP1L1, EHD2, EHF, EID1, EIF3B, EIF4EBP1, EIF6, ELAPOR1, ELF3, ELMO3, ELN, EMILIN1, ENOPH1, ENTPD2, ENTPD6, EPB41L4B, EPCAM, EPHB2, EPHB3, EPS8L2, EPS8L3, ERBB2, ERBB3, ERN2, ERO1A, ESRP1, ESRP2, ETHE1, ETS1, ETS2, ETV4, EVL, EVPL, EXO1, EXOSC5, EXPH5, EZH2, EZR, F11R, F2RL1, FA2H, FAAH, FABP1, FAM111B, FAM3B, FAM3D, FANCA, FANCI, FAR2, FASN, FASTKD4, FAT1, FBL, FBLN1, FBLN2, FBN1, FBXO32, FCGBP, FDFT1, FDPS, FEN1, FERMT1, FGF7, FGFR1, FGFR4, FLNA, FN1, FNBP1, FOXA1, FOXA2, FOXA3, FOXM1, FOXQ1, FRK, FSTL1, FUT3, FUT6, FXYD3, FXYD6, GALE, GALNT3, GALNT4, GALNT5, GALNT6, GALNT7, GATA6, GCHFR, GCNT3, GDA, GDF15, GEM, GFPT1, GFUS, GGCT, GGH, GGT6, GINS1, GINS2, GIPC2, GJB1, GLB1L2, GMDS, GMNN, GNL3, GNPNAT1, GOLM1, GPA33, GPR15LG, GPR160, GPR35, GPRC5A, GPRC5C, GPSM2, GPT2, GPX2, GRB7, GREM1, GRHL2, GRTP1, GSDMB, GSN, GSR, GSS, GSTO2, GSTP1, GTSE1, GUCY1A1, GUCY2C, H1-2, H1-5, H2AX, H2AZ1, H3-3A, H4C3, HACD3, HDAC1, HDGF, HDHD3, HELLS, HES1, HES6, HINT1, HJURP, HK2, HKDC1, HMBS, HMGA1, HMGCR, HMGCS1, HMGCS2, HMMR, HNF1A, HNF1B, HNF4A, HNF4G, HOOK1, HOOK2, HOXB6, HOXB9, HSD11B2, HSD17B12, HSP90AA1, HSP90AB1, HSPA8, HSPB1, HSPB6, HSPB8, HSPD1, HSPE1, HTRA1, ICA1, IDH1, IFI27, IGF2BP2, IGFBP4, IGFBP5, IGFBP7, IHH, IL17RB, IL1R1, ILF2, INAVA, INCENP, INHBA, IQGAP3, IRAG1, IRF6, ITGA2, ITGA5, ITGA6, ITGB1, ITGB4, ITGB6, IYD, JPH1, JPT1, JPT2, JUP, KCNE3, KCNK1, KCNMA1, KCNN4, KCNQ1, KCTD12, KCTD14, KIF11, KIF12, KIF14, KIF18B, KIF20B, KIF22, KIF23, KIF2C, KIF4A, KIFC1, KLF2, KLF5, KLF9, KLK1, KNL1, KNSTRN, KPNA2, KRT19, KRT8, KRT80, KRTCAP3, LAD1, LAMA4, LAMB3, LAMC2, LARGE2, LFNG, LGALS1, LGALS3, LGALS3BP, LGALS4, LGR5, LIG1, LIMS2, LIPH, LLGL2, LMNB1, LMNB2, LMO7, LMOD1, LNX2, LRATD1, LRATD2, LRP4, LRP8, LRPPRC, LSM4, LSM5, LSM7, LSR, LTBP3, LUM, MACC1, MACROD1, MAD2L1, MAF, MAL2, MANEAL, MANSC1, MAP2K6, MAP3K21, MAP7, MAPK13, MARCKSL1, MARVELD2, MARVELD3, MCAM, MCCC2, MCL1, MCM2, MCM4, MCM5, MCM6, MCM7, MCM8, MDH2, MECOM, MEIS1, MELK, MELTF, MET, MFAP4, MGAT4B, MGP, MGST1, MGST2, MIF, MISP, MKI67, MLEC, MLPH, MLXIPL, MMP14, MMP15, MMP2, MND1, MPST, MSI2, MSMO1, MSN, MSRB3, MST1R, MUC13, MUC20, MXRA7, MXRA8, MYB, MYBL2, MYH11, MYH14, MYL6, MYL9, MYLK, MYO10, MYO19, MYO1A, MYO1D, MYO5B, MYO5C, MYO7B, MYRF, MZT1, NANS, NCAPD2, NCAPG, NCAPG2, NCAPH, NDC1, NDFIP2, NDUFAB1, NDUFB9, NEBL, NECTIN1, NEK2, NEXN, NFE2L3, NHERF1, NHP2, NHSL3, NID1, NME1, NME2, NNMT, NOLC1, NOP16, NOP2, NOX1, NPM3, NQO1, NR1I2, NR2F6, NRARP, NT5C3A, NUCLEOLIN, NUDT15, NUF2, NUP37, NUSAP1, OAS1, OCIAD2, OCLN, ODC1, OVOL1, OVOL2, PAFAH1B3, PAICS, PALLD, PANK1, PARD6B, PATJ, PAWR, PBK, PCBD1, PCK2, PCLAF, PCNA, PCSK9, PCYT2, PDGFRB, PDHA1, PDIA4, PDK4, PDLIM3, PDLIM7, PDSS1, PDZD8, PDZK1IP1, PECAM1, PERP, PFKFB2, PGAM5, PGCKA1, PHGR1, PHLDA2, PKMYT1, PKP2, PKP3, PLAUR, PLCB4, PLEK2, PLEKHA6, PLEKHG6, PLEKHH1, PLEKHJ1, PLEKHO1, PLK1, PLN, PLPP2, PLS1, PLTP, PLXDC2, PNRC1, POC1B, PODXL2, POF1B, POLD2, POLR1B, POLR2H, POSTN, PPA1, PPARG, PPAT, PPDPF, PPIA, PPM1G, PPM1H, PPP1R12B, PPP1R14D, PPP1R1B, PRC1, PRDX2, PRDX5, PRELID2, PRELID3B, PREP, PROM1, PROX1, PRPF19, PRR11, PRR15, PRR15L, PRSS16, PRSS22, PRSS3, PRSS8, PSAT1, PSMD14, PSPH, PTBP3, PTGDS, PTGES2, PTK6, PTPN3, PTPRF, PTTG1, PUS7, PXMP2, PYCR1, QKI, RAB11FIP1, RAB11FIP4, RAB15, RAB17, RAB25, RAB3IP, RAB5IF, RAD51, RAD51AP1, RAD54L, RAP1GAP, RAPGEFL1, RASEF, RASSF6, RASSF7, RAVER2, RBM47, RBPMS, RCC1, RECQL4, REPIN1, RFC3, RFC4, RGS5, RHOB, RHPN2, RNF128, RNF43, RPIA, RRM1, RRM2, RRP9, RTKN, RUVBL2, S100A10, S100A11, S100A14, S100A16, S100A6, S100P, SACK1B, SACK1E, SACK1F, SACK1H, SAMD12, SAPCD2, SATB2, SCD, SCNN1A, SDC1, SDC4, SDCBP2, SEC23B, SEL1L3, SELENBP1, SELENOI, SELENOM, SEMA4G, SERINC2, SERINC5, SERPINB1, SERPINB5, SERPINE1, SERPINF1, SERPING1, SET, SFN, SFRP2, SFRP4, SGK2, SGPP2, SH2D3A, SH2D4A, SH3BGRL2, SH3RF2, SH3YL1, SHMT2, SHROOM3, SIAE, SIGMAR1, SKA3, SLC12A2, SLC1A5, SLC25A10, SLC27A2, SLC29A2, SLC2A1, SLC37A1, SLC39A4, SLC39A5, SLC44A3, SLC44A4, SLC5A1, SLC67A1, SLC7A1, SLC9A2, SMAGP, SMC2, SMIM22, SMTN, SMYD2, SNRPB, SNRPE, SNRPF, SNTB1, SOCS3, SOD2, SORBS1, SORD, SOX9, SPAG5, SPARC, SPARCL1, SPC24, SPC25, SPINK1, SPINT1, SPINT2, SPIRE2, SPR, SPTBN2, SQLE, SRGN, SRI, SRPK1, SSRP1, ST14, STAB1, STAP2, STARD10, STEAP3, STIL, STK39, STOM, STOML2, STRBP, STX3, STXBP6, SULF1, SULT1B1, SYNGR2, SYNM, SYNPO2, TACC3, TAGLN, TC2N, TESC, TFCP2L1, TFF1, TFF3, TFRC, TGFBI, TGFBR2, THBS1, THBS2, THY1, TICRR, TIMCC, TIMM13, TIMP1, TIMP2, TIMP3, TJP3, TK1, TKT, TMC4, TMC5, TMEM106C, TMEM125, TMEM141, TMEM184A, TMEM238, TMEM238L, TMEM45B, TMEM54, TMEM63A, TMEM97, TMPO, TMPRSS2, TMPRSS4, TMT1B, TNC, TNFRSF11A, TNS1, TNS4, TNXB, TOM1L1, TOMM34, TOMM5, TONSL, TOP2A, TOX3, TPD52, TPM1, TPM2, TPRN, TPX2, TRABD2A, TRAF4, TRAP1, TRIB3, TRIM2, TRIM29, TRIP13, TROAP, TRPM4, TSC22D3, TSPAN1, TSPAN13, TSPAN3, TSPAN6, TSPAN8, TSPO, TST, TSTD1, TTC39A, TTK, TTLL12, TUBA1C, TUBA4A, TUBB4B, TUFM, TUFT1, TXNDC17, TXNIP, TYMS, UBE2C, UBE2T, UCHL3, UCK2, UGT8, UHRF1, UNG, UQCRC1, USH1C, VCAN, VDAC1, VEGFA, VIL1, VIM, VRK1, VSNL1, VWA2, WDR12, WNK2, WNK4, WWC1, YWHAZ, ZBTB16, ZFP36, ZFP36L1, ZG16B, ZNF511, ZNF664, ZNF703, ZNRF3, ZWINT

Column: media-4.xlsx-Groundtruth_1_vs_rest-gene; media-4.xlsx-Groundtruth_pairwise-gene
Genes (996): A1CF, A2M, AACS, ABCC3, ABHD11, ABHD17C, ACAT2, ACP1, ACSL5, ACSS2, ACTA2, ACTB, ACTG1, ACTG2, ACTL6A, ACTN1, ACY1, ADAM33, ADAMTS1, ADAP1, ADD3, ADGRG1, AEBP1, AGMAT, AGR2, AGR3, AHCY, AHNAK, AIFM3, AKAP1, AKAP12, AKT3, ALYREF, AMACR, AMN, ANGPTL2, ANKRD22, ANKS4B, ANLN, ANO9, ANTXR1, ANXA2, ANXA3, ANXA4, ANXA6, AOC1, AP1M2, AP1S1, AP1S3, APOE, AQP1, ARFGEF3, ARHGAP11A, ARHGAP8, ARHGEF16, ARHGEF25, ARHGEF38, ARL6IP1, ARSL, ASCL2, ASF1B, ASL, ASPH, ASPM, ASPN, ASS1, ATAD2, ATAD5, ATIC, ATP10B, ATP1A1, ATP1B1, ATP2B4, ATP2C2, ATP5F1B, ATP5MC3, ATP5MF, ATP8B1, AURKA, AURKB, AXIN2, AZGP1, B3GNT3, BAIAP2L1, BAIAP2L2, BDH1, BGN, BICDL2, BIRC5, BOC, BOP1, BORA, BRI3BP, BSPRY, BUB1, BZW2, C11orf96, C12orf75, C19orf33, C1QBP, C1QC, C1R, C1S, C1orf116, C3, C3orf52, C6orf132, C7, C9orf152, CALD1, CALML4, CAMK2N1, CAMSAP3, CANT1, CAPN5, CAPN8, CASK, CASP6, CAV1, CAVIN1, CBLC, CCDC34, CCDC80, CCL15, CCN1, CCN2, CCNA2, CCNB1, CCNB2, CCND1, CCT2, CCT3, CCT4, CCT6A, CD163, CD24, CD2AP, CD46, CD74, CD9, CDC20, CDC25A, CDC42BPG, CDC45, CDC50B, CDC6, CDCA5, CDCA7, CDCA8, CDCP1, CDH1, CDH11, CDH17, CDHR1, CDHR5, CDK1, CDKN3, CDS1, CDT1, CDX1, CDX2, CEACAM1, CEACAM5, CEACAM6, CEBPD, CENPF, CENPM, CENPN, CENPU, CENPV, CEP55, CERCAM, CERS6, CFTR, CGN, CHAF1A, CHCHD2, CHDH, CHEK1, CHMP4C, CHRDL2, CIT, CKAP2, CKAP2L, CKB, CKS2, CLDN1, CLDN12, CLDN3, CLDN4, CLDN7, CLIC4, CLRN3, CLU, CLUH, CMTM4, CNKSR1, CNN1, COA3, COL11A1, COL12A1, COL14A1, COL15A1, COL16A1, COL18A1, COL1A1, COL1A2, COL3A1, COL4A1, COL4A2, COL5A1, COL5A2, COL6A1, COL6A2, COL6A3, COMP, COX6A1, COX7A1, COXFA4L3, CPNE7, CRACR2B, CRB3, CRISPLD2, CRYAB, CSE1L, CSRP1, CTBP2, CTHRC1, CTNND1, CTSB, CTSK, CXADR, CXCL12, CXCL8, CXCR4, CYB5B, CYC1, CYP2J2, CYP2S1, CYP3A5, CYP51A1, DACH1, DBI, DCN, DCTPP1, DDAH1, DDR1, DDR2, DDX21, DEGS2, DEPDC1B, DES, DHCR24, DHCR7, DHRS11, DKC1, DLG3, DLGAP5, DNA2, DPEP1, DPYSL3, DSC2, DSCC1, DSG2, DSP, DSTN, DTL, DTYMK, DUSP1, DYNC2I2, E2F1, EBP, ECHS1, ECT2, EEF1AKMT4, EEF1B2, EEF1G, EFEMP1, EFNA1, EFNA3, EHBP1L1, EHD2, EHF, EID1, EIF3B, EIF6, ELAPOR1, ELF3, ELMO3, ELN, EMILIN1, ENO1, ENTPD6, EPB41L4B, EPCAM, EPHA1, EPHB2, EPHB3, EPPK1, EPS8L1, EPS8L2, EPS8L3, ERBB2, ERBB3, ERN2, ERO1A, ESRP1, ESRP2, ETHE1, ETS1, ETS2, ETV4, EVL, EXO1, EXOSC5, EXPH5, EZH2, EZR, F11R, F2RL1, FA2H, FAAH, FABP1, FAM111B, FAM3B, FAM3D, FANCA, FANCI, FAR2, FASN, FASTKD4, FAT1, FBL, FBLN1, FBLN2, FBN1, FBXO32, FEN1, FERMT1, FERMT2, FGFR1, FGFR4, FILIP1L, FLNA, FLNC, FN1, FNBP1, FOXA1, FOXA2, FOXA3, FOXM1, FOXQ1, FRK, FSTL1, FUT3, FUT6, FXYD3, FXYD6, FZD5, GALE, GALNT3, GALNT4, GALNT6, GATA6, GCHFR, GCNT3, GDA, GDF15, GEM, GFPT1, GFUS, GGCT, GGH, GGT6, GINS1, GINS2, GIPC2, GJB1, GLB1L2, GMDS, GMNN, GNL3, GNPNAT1, GOLM1, GPA33, GPR15LG, GPR160, GPR35, GPRC5A, GPRC5C, GPSM2, GPT2, GPX2, GRB7, GREM1, GRHL2, GRIN2D, GRTP1, GSDMB, GSN, GSR, GSTO2, GSTP1, GTSE1, GUCY1A1, GUCY2C, H1-5, H2AX, H2AZ1, H3-3A, H4C3, HACD3, HAND2, HDGF, HDHD3, HELLS, HES6, HJURP, HK2, HKDC1, HMGA1, HMGCR, HMGCS1, HMGCS2, HMMR, HNF1A, HNF1B, HNF4A, HNF4G, HNRNPF, HOOK1, HOOK2, HOXB6, HOXB9, HSD11B2, HSD17B12, HSP90AA1, HSP90AB1, HSPA8, HSPB1, HSPB6, HSPB8, HSPD1, HSPE1, HTRA1, ICA1, IDH1, IFI27, IFI30, IGF2BP2, IGFBP4, IGFBP5, IGFBP7, IHH, IL1R1, INAVA, INHBA, IQGAP3, IRAG1, IRF6, ISLR, ITGA2, ITGA5, ITGA6, ITGB1, ITGB4, ITGB6, IYD, JCHAIN, JPH1, JPT1, JPT2, JUP, KANK2, KCNE3, KCNK1, KCNMA1, KCNMB1, KCNQ1, KCTD12, KIF11, KIF12, KIF18B, KIF20B, KIF22, KIF23, KIF2C, KIF4A, KIFC1, KLF2, KLF5, KLF9, KLK1, KNSTRN, KPNA2, KRT19, KRT8, KRT80, KRTCAP3, LAD1, LAMA4, LAMB3, LAMC2, LAPTM5, LARGE2, LCN2, LCP1, LFNG, LGALS1, LGALS3, LGALS3BP, LGALS4, LGR5, LIG1, LIMS2, LIPH, LLGL2, LMNB1, LMNB2, LMO7, LMOD1, LRATD1, LRATD2, LRP1, LRP4, LRP8, LRPPRC, LSM4, LSM7, LSR, LTBP3, LUM, MAB21L2, MACC1, MACROD1, MAD2L1, MAF, MAL2, MANEAL, MAP3K20, MAP3K21, MAP7, MAPK13, MARCKSL1, MARVELD2, MARVELD3, MCAM, MCCC2, MCM2, MCM3, MCM4, MCM7, MCM8, MDH2, MECOM, MEIS1, MELK, MELTF, MEP1A, MET, MFAP4, MGAT4B, MGP, MGST1, MIF, MISP, MKI67, MLEC, MLPH, MLXIPL, MMP11, MMP14, MMP15, MMP2, MND1, MPST, MSN, MSRB3, MST1R, MT2A, MTHFD2, MUC13, MUC20, MXRA7, MXRA8, MYB, MYBL2, MYH11, MYH14, MYL6, MYL9, MYLK, MYO10, MYO19, MYO1A, MYO1D, MYO5B, MYO5C, MYO7B, MZT1, NANS, NCAPD2, NCAPG, NCAPG2, NCAPH, NDC1, NDFIP2, NDUFAB1, NDUFB9, NEBL, NEK2, NEXN, NFE2L3, NHERF1, NHP2, NHSL3, NID1, NME1, NME2, NNMT, NOLC1, NOP16, NOX1, NPM3, NQO1, NR1I2, NR2F6, NRP2, NUCLEOLIN, NUDT15, NUF2, NUSAP1, OAS1, OCIAD2, OCLN, ODC1, ORC6, OVOL1, OVOL2, PAFAH1B3, PAICS, PALLD, PANK1, PARD6B, PARVA, PATJ, PAWR, PCBD1, PCK2, PCLAF, PCNA, PCSK9, PCYT2, PDGFRB, PDHA1, PDIA4, PDIA6, PDK4, PDLIM3, PDLIM7, PDSS1, PDZD8, PDZK1IP1, PECAM1, PERP, PGAM5, PGCKA1, PHGR1, PHLDA2, PIGR, PKM, PKMYT1, PKP2, PKP3, PLAUR, PLCB4, PLEK2, PLEKHA6, PLEKHG6, PLEKHH1, PLEKHJ1, PLEKHO1, PLK1, PLN, PLPP2, PLS1, PLTP, PLXDC2, PNRC1, PODN, PODXL2, POF1B, POLD2, POSTN, PPARG, PPDPF, PPIA, PPIF, PPL, PPM1G, PPM1H, PPP1R12B, PPP1R14A, PPP1R14D, PPP1R1B, PRC1, PRDX2, PRDX5, PRELID2, PRELID3B, PRELP, PREP, PROM1, PROX1, PRR11, PRR15, PRR15L, PRSS22, PRSS3, PRSS8, PRUNE2, PSAT1, PSMA2, PSMD14, PSPH, PTBP3, PTGDS, PTGIS, PTK6, PTPN3, PTPRF, PTPRH, PTTG1, PUS7, PXMP2, PYCR1, QKI, RAB11FIP1, RAB11FIP4, RAB15, RAB17, RAB25, RAB3IP, RAB5IF, RAD51, RAD51AP1, RAD54L, RAPGEFL1, RASEF, RASSF7, RAVER2, RBM47, RBPMS, RCC1, RECQL4, REPIN1, RFC3, RFC4, RGMA, RGS5, RHOB, RHPN2, RNF128, RNF43, RPIA, RPN2, RRM1, RRM2, RRP9, RTKN, S100A10, S100A11, S100A14, S100A16, S100A6, S100P, SACK1B, SACK1E, SACK1F, SACK1H, SAMD12, SAPCD2, SATB2, SCARB1, SCD, SCNN1A, SDC1, SDC4, SDCBP2, SEL1L3, SELENBP1, SELENOM, SEMA4G, SERINC2, SERINC5, SERPINB1, SERPINB5, SERPINE1, SERPINF1, SERPING1, SET, SFN, SFRP2, SFRP4, SGK2, SGPP2, SH2D3A, SH2D4A, SH3BGRL2, SH3RF2, SH3YL1, SHMT2, SHROOM3, SIAE, SKA3, SLC12A2, SLC1A5, SLC25A10, SLC25A39, SLC27A2, SLC29A2, SLC2A1, SLC37A1, SLC39A4, SLC39A5, SLC3A1, SLC44A3, SLC44A4, SLC5A1, SLC67A1, SLC7A1, SLC7A11, SLC8A1, SLCO4A1, SLPI, SMAGP, SMC2, SMIM22, SMS, SMTN, SNRPB, SNRPE, SNTB1, SOCS3, SOD2, SORBS1, SORD, SOX9, SPAG5, SPARC, SPARCL1, SPC24, SPC25, SPEG, SPINK1, SPINT1, SPINT2, SPIRE2, SPON2, SPR, SPTBN2, SQLE, SRGN, SRI, SRPK1, SSRP1, ST14, STAB1, STAP2, STARD10, STEAP3, STIL, STOM, STOML2, STRBP, STX3, STXBP6, SULF1, SULT1B1, SVIL, SYNGR2, SYNM, SYNPO2, TACC3, TAGLN, TCF7, TESC, TFCP2L1, TFF3, TFRC, TGFB1I1, TGFBI, TGFBR2, THBS1, THBS2, THY1, TICRR, TIMCC, TIMP1, TIMP2, TIMP3, TJP3, TK1, TKT, TMC4, TMC5, TMEM106C, TMEM125, TMEM141, TMEM184A, TMEM238, TMEM238L, TMEM45B, TMEM54, TMEM63A, TMEM97, TMPO, TMPRSS2, TMPRSS4, TMT1B, TNC, TNS1, TNS4, TNXB, TOM1L1, TOMM34, TONSL, TOP1MT, TOP2A, TOX3, TPD52, TPM1, TPM2, TPRN, TPX2, TRABD2A, TRAF4, TRAP1, TRIB3, TRIM2, TRIM29, TRIP13, TROAP, TSC22D3, TSPAN1, TSPAN13, TSPAN3, TSPAN6, TSPAN8, TSPO, TST, TSTD1, TTC39A, TTK, TTLL12, TUBA1C, TUBA4A, TUBB4B, TUFM, TUFT1, TXNDC17, TXNIP, TYMS, UBE2C, UBE2T, UCHL3, UCK2, UGT8, UHRF1, UQCRC1, USH1C, UXT, VAMP8, VAV3, VCAN, VDAC1, VEGFA, VIL1, VIM, VRK1, VSIG10, VSNL1, VWA2, WDR12, WNK2, WNK4, WWC1, YWHAZ, ZBTB16, ZFP36, ZFP36L1, ZG16B, ZNF511, ZNF664, ZNF703, ZWINT
